Gene lists read by software from the paper's tables and supplementary files (Rummagene). Names were converted to human gene symbols, whatever the organism studied; row order is not kept.

Genes (282): HOXB3, HOXB6, FOXM1, ELF2, MEIS1, FOXP1, NFYC, E2F5, ETS2, MXI1, POU2F1, PKNOX1, NFKB1, MLXIP, MAX, ELF4, MAFF, PPARD, STAT6, RFX5, AR, NFYB, SMAD5, ETV6, ID2, CEBPD, IRX6, IRF8, THRA, HOXB9, KLF4, BACH2, VDR, IKZF1, HES6, RUNX1T1, NR4A2, GFI1B, KLF10, CAMTA2, USF3, MEF2B, E2F4, NR1I2, ATF2, MXD4, ST18, HOXA10, TCF7L2, ELK4, MYBL2, MXD3, ETV3, STAT1, CREM, TCF7, E2F1, KLF2, TCF4, MNT, NR4A1, TFEC, BACH1, E2F2, JUND, HIF1A, CEBPB, ELK1, ETS1, NRF1, SPI1, CREB5, SMAD4, KLF11, HOMER1, BCL6, USF2, PAX5, HIC2, IRX1, JUNB, CEBPE, NR5A2, MNX1, HOXA11, NFATC2, E2F3, NFYA, KLF12, CUX1, BATF, NR1H3, CLOCK, MAF, NFKB2, RFX1, ERG, IRF5, MEIS2, KLF6, MXD1, RELA, USF1, ESR2, NR1D2, BHLHE40, GATA1, IRF1, E2F6, KLF7, JUN, FOXK2, CREB1, NFE2, NFATC3, HBP1, CREB3, NKX3-1, ATF1, ERF, NR2C1, RARA, ATF4, NFAT5, ATF6, RARG, PBX3, ETV5, KLF16, DDIT3, MYCN, HOXA6, MEF2D, FOXN3, KLF9, ATF7, FOSL2, FOS, STAT3, STAT5A, FOXJ2, HINFP, IRF2, HOXB7, AHR, CREBL2, RFX8, NR1H2, CEBPA, HHEX, BMAL2, TCF12, PRDM1, CREB3L4, GLI4, GATA2, SRF, GLI2, IRF4, THRB, LYL1, NKX2-3, FOSL1, ID1, HOXA3, HOXA5, RELB, SMAD1, NFATC1, ELK3, HSF1, NR3C1, ATF3, FOXK1, RFX3, KLF1, XBP1, RXRA, EGR3, NR2C2, IKZF5, MITF, FOXN2, CAMTA1, TAL1, HLF, NFIX, HES1, KLF13, FOXO4, HIC1, NFIA, TFAP4, IRX5, TCFL5, RFX7, FOSB, SOX12, NFIC, CREB3L2, STAT4, CEBPG, EGR1, MAFB, HOXA7, NFE2L1, POU2F2, SMAD2, BCL6B, TEAD4, FOXJ3, BATF3, JDP2, IRX3, TFCP2, E2F8, STAT5B, PBX1, MEF2A, RUNX3, HOXA9, NFIL3, RFX2, SNAI1, HOXB2, ASCL2, MLX, HOXB4, FOXC1, NFE2L3, GABPA, IKZF3, FOXP4, RUNX1, IRF3, FOXO1, BMAL1, VENTX, ESRRA, SOX4, FOXO3, FLI1, MYC, IKZF2, BHLHE41, CBFB, ARNT, NFE2L2, MYB, SMAD3, TCF3, SNAI3, STAT2, ELF1, TFDP2, CTCF, POU4F1, IRF9, MAFK, TGIF1, SMAD7, HOXB8, NR4A3, ID3, TFE3, MECOM, MAFG, NR6A1, ATF5, GFI1, TFDP1, REST, PPARA, KLF3, HOXB5, NFIB, HOXA4, TFEB, ETV7, TGIF2, NR2F6, REL
Column: Supplementary_Table_S1_.xlsx-list_of_motifs_and_all_TFs-Table_S1
Caption: Supplementary_Table_S1_ – Supplemental material for Rewiring of the Transcription Factor Network in Acute Myeloid Leukemia  Click here for additional data file

Paper: PMC6595639
